Source: Rummagene, which extracts columns of genes from supplementary tables. Genes are given as human symbols even where the study used another organism, and not in the table's order.

Genes (252): A2M, ABTB3, ACTA1, ACTA2, ADAMTS16, ADAP1, ADM2, ADRB2, AKR1C1, ALDH1A3, ANGPT2, ANGPTL4, ANXA10, AOX1, ARHGAP20, ARHGAP36, ARTN, ASNS, ASS1, ATP10A, B4GALNT3, BEND4, BMPER, BST2, C11orf96, C14orf39, C1QL1, CA10, CACNA2D3, CACNG7, CALB1, CALCR, CCDC3, CCDC81, CD83, CD93, CDH10, CHAC1, CHI3L1, CLEC19A, CLUL1, CNNM1, CNTN3, COL14A1, COL25A1, COL3A1, COL6A6, COL8A2, CPA4, CPED1, CPNE7, CRB2, CRH, CTAG2, CX3CL1, CXCL1, CXCL6, CXCL8, CYGB, CYP24A1, CYS1, DAW1, DCC, DIPK1C, DKK1, DNER, DPP4, DSP, DUSP4, EBI3, ECM2, EFHD1, ELN, EMB, EN2, ENPP1, ERAP2, ERBB4, ERG, ESM1, FAM107A, FBXL16, FGF5, FLT1, FLVCR2, FNDC1, FOSB, FOXA1, FOXF1, FOXF2, FOXL2, FOXQ1, FSIP2, G0S2, GALNT17, GDF10, GJB2, GPRC5A, GSTM1, GSTM5, GSTT1, HAPLN1, HAS3, HLA-DPA1, HLA-DPB1, HLA-F, HMCN1, HMGA2, HOXA2, HOXA3, HOXA4, HOXA5, HOXB3, HOXB4, HOXC4, HOXD4, HS6ST3, HSD17B2, ICOSLG, IFITM1, IGFL3, IL1B, IL21R, INSIG1, IP6K3, ITGA2, ITGA8, JPH2, KCNJ6, KLHDC7A, KLHL14, KRT17, KRTAP2-3, LAMC2, LDLRAD4, LIPG, LIPH, LRRC15, LSP1, LUZP2, LXN, LYVE1, MFAP2, MLKL, MMP13, MRO, MYH11, MYH15, MYOCD, NDNF, NEK10, NETO1, NEURL1B, NKX2-4, NPTX1, NRN1, NTSR1, NUPR1, OGDHL, OLAH, OMD, OSR1, PADI2, PAX3, PCK2, PCSK9, PDGFB, PHGDH, PI15, PIPOX, PLCH2, PLEKHS1, PLN, PODNL1, POMZP3, PRPH2, PTPRT, PWWP3B, RAB27B, RARRES2, RASL11B, RCOR2, RERG, RGS16, RGS4, RGS5, RNF128, RNF43, RPRM, RPSA2, SCG2, SERPINB7, SERPING1, SERTAD4, SEZ6L, SFRP1, SFRP2, SFRP4, SGIP1, SH2D5, SHISAL1, SHOX2, SIX3, SIX6, SLC16A12, SLC1A1, SLC44A5, SLC6A15, SLC7A14, SLITRK2, SORBS1, SORCS3, SP140, SPOCK3, SRGN, SRRM3, SSTR1, STAC2, STC1, SULT1B1, SVEP1, TACSTD2, TAGLN3, TBX18, TCF21, TENM2, TFCP2L1, TFPI, TFPI2, TGFA, THBD, TLL2, TM4SF18, TMEM119, TMEM132B, TMEM156, TNFSF18, TPPP3, TRHDE, TRIL, TRPA1, TRPC4, TSPAN2, TUNAR, TXK, TYW1B, UBE2NL, UNC5B, UPK1B, VCAM1, VWA1, WNT9A
Column: pone.0170961.s003.xlsx-161125_24hvsU_Sig_Genes_Annotat-gene_name
Caption: infection, with considerable overlap among differentially expressed genes at both timepoints (Fig 1C and **S1 File**)  Significant differential expression gene list (RNAs).Transcripts that were significantly different (FDR of 0.05 or below, four-fold change) between the untreated and the Bb treated groups are listed.(XLSX)  Click here for additional data file

Genes (246): A2M, ABTB3, ACTA1, ADAMTS16, ADAP1, ADM2, ADRB2, AKR1C1, ALK, ANGPT2, ANGPTL4, ANXA10, AOX1, ARHGAP20, ARHGAP36, ARTN, ASNS, ATP10A, B4GALNT3, BDNF, BEND4, BMPER, C11orf96, C14orf39, CA10, CACNA2D3, CACNG7, CALCR, CCDC190, CCDC3, CCDC81, CCND2, CD248, CD83, CDH10, CDKN2C, CHAC1, CHI3L1, CLDN1, CLDN11, CLEC19A, CLSTN2, CLUL1, CMKLR1, CNNM1, CNTN3, COL10A1, COL14A1, COL25A1, COL3A1, COL5A3, COL6A6, COL8A2, CPA4, CPED1, CPNE7, CPZ, CRH, CRIP1, CSF1R, CTAG2, CX3CL1, CXCL1, CXCL6, CXCL8, CYGB, CYP24A1, CYP26B1, CYS1, DAW1, DNER, DPP4, DSP, DUSP15, EBI3, EGR1, ELN, EMB, EMP2, EN2, ENPP1, EPHA3, ERAP2, ERBB4, ERG, ESM1, FAM107A, FBLN7, FBXL16, FLVCR2, FNDC1, FOS, FOSB, FOXA1, FOXF1, FOXF2, FOXL2, FOXL2NB, FOXQ1, GDF10, GJB2, GPRC5A, GSTM1, GSTM5, GSTT1, H4C8, HAPLN1, HAS3, HLA-DPA1, HLA-DPB1, HMGA2, HOXA2, HOXA3, HOXA4, HOXA5, HOXB3, HOXB4, HOXC4, HOXD4, HS6ST3, HSD17B2, ICOSLG, IGFL3, IL1B, IL21R, INSIG1, IP6K3, ITGA8, KLHDC7A, KLHL14, KRT17, KRTAP2-3, LAMC2, LDLRAD4, LIPG, LIPH, LRRC15, LSP1, LXN, LYVE1, MACIR, MMP13, MSLN, MYOCD, NCAN, NDNF, NETO1, NEURL1B, NFATC2, NKX2-4, NPR3, NPTX1, NRK, NRN1, NTF3, NUPR1, OGDHL, OLAH, OMD, OSR1, PADI2, PAPPA, PAX3, PCK2, PCSK9, PDE5A, PDGFB, PHGDH, PI15, PIPOX, PLEKHS1, PLN, PMEPA1, POMZP3, PPM1H, PRPH2, PRR15, PTPRT, PWWP3B, RARB, RARRES2, RASL11B, RCOR2, RGS16, RGS4, RGS5, RNF43, RPSA2, RTN4R, SCG2, SERPINB7, SEZ6L, SGIP1, SH2D5, SHISAL1, SHOX2, SIX3, SIX6, SLC16A12, SLC1A1, SLC24A3, SLC44A5, SLC6A15, SLC7A14, SLITRK2, SLITRK4, SORCS2, SP140, SPOCK3, SRGN, SRRM3, SSTR1, STAC2, SULT1B1, SVEP1, SYNPO2L, TAGLN3, TBX18, TCF21, TENM2, TFCP2L1, TFPI2, TGFA, THBD, TLL2, TM4SF18, TMEM119, TMEM132B, TMEM156, TMEM171, TNFSF10, TNFSF18, TRHDE, TRIL, TRPA1, TRPC4, TUNAR, TXK, TYW1B, UBE2NL, UNC5B, UPK1B, VSIR, WNT9A, ZNF804A, ZP3
Column: pone.0170961.s003.xlsx-161125_48hvsU_Sig_Genes_Annotat-gene_name

Genes (28): EN2, ERG, FOSB, FOXA1, FOXF1, FOXF2, FOXL2, FOXQ1, HOXA2, HOXA3, HOXA4, HOXA5, HOXB3, HOXB4, HOXC4, HOXD4, MYOCD, NKX2-4, NUPR1, OSR1, PAX3, RCOR2, SHOX2, SIX3, SIX6, TBX18, TCF21, TFCP2L1
Column: pone.0170961.s003.xlsx-TFs-Unnamed_0

Paper: PMC5279786
